Paper: PMC11215408
Gene lists read by software from the paper's tables and supplementary files (Rummagene). Names were converted to human gene symbols, whatever the organism studied; row order is not kept.

Column: cd-24-0066_supplementary_table_s9_suppst9.xlsx-Olink_stats-Olink_serum_proteomic_analysis
Genes (197): ADA, AHCY, ANXA11, ANXA4, APEX1, APLP1, AREG, ARNT, ARTN, AXIN1, BACH1, BAG6, BIRC2, C6orf58, CANT1, CASP8, CCL11, CCL13, CCL17, CCL19, CCL2, CCL20, CCL23, CCL25, CCL28, CCL3, CCL4, CCL7, CCL8, CD1C, CD244, CD27, CD28, CD2AP, CD4, CD40LG, CD5, CD6, CD70, CD79B, CD83, CD8A, CDCP1, CDHR5, CDSN, CKAP4, CLMP, CLSTN2, CLUL1, COMT, CRKL, CRTAM, CSF1, CXCL12, CXCL5, CXCL6, CXCL8, CXCL9, DAB2, DAPP1, DCN, DCTN1, DDC, DFFA, DGKZ, DNER, DPP10, DPP7, EDAR, EGF, EGLN1, ENPP7, FAM3B, FAM3C, FCRL1, FCRL3, FCRL6, FGF19, FGF2, FGF21, FGF23, FGF5, FKBP4, FLT3LG, FXYD5, GDNF, GHRL, GLA, GRAP2, HCLS1, HDGF, HGF, HMOX1, HNMT, ICA1, ICOSLG, IFNG, IL10, IL12A, IL12B, IL13, IL15, IL17A, IL17C, IL18, IL1A, IL2, IL20, IL24, IL2RB, IL33, IL4, IL5, IL6, IL7, IRAK1, IRAK4, IRF9, ITM2A, JUN, KITLG, KLK10, KLRD1, LAG3, LAMP3, LIF, LIFR, LRIG1, LRP11, LTA, LY75, MASP1, MCFD2, MEP1B, MGMT, MICA, MILR1, MMP1, MMP10, MMP12, MMP7, MUC16, NADK, NGF, NOMO1, NOS3, NPDC1, NPTXR, NQO2, NRTN, NTF3, NTF4, OCM, PADI2, PDCD1, PDGFB, PGF, PILRB, PPP1R2, PRDX1, PRDX3, PRDX5, PSIP1, PTH1R, PTN, QDPR, RAB3IL1, REG4, RIGI, RNASE3, ROR1, RTN4R, S100P, SDC4, SH2B3, SIT1, SOST, SRPK2, STC1, SULT1A1, SUMF2, TANK, TEK, TFF2, TGFA, TGFB1, THOP1, TNF, TRAF2, TREM1, TRIM21, TRIM5, TSHB, TSLP, TYRO3, VCAN, VEGFA

Column: cd-24-0066_supplementary_figure_s18_suppsf18.pdf-0-Unnamed_3
Genes (6): DCTN1, GRAP2, IRAK1, PPP1R2, PRDX1, TRAF2
